Paper: PMC3817400
Gene lists read by software from the paper's tables and supplementary files (Rummagene). Names were converted to human gene symbols, whatever the organism studied; row order is not kept.

Column: msb201350-s1.pdf-5-Gene_Name
Caption: Supplementary Information
Genes (10): CDK2, TBX2, DCT, BCL2, DICER1, CDKN1A, TYR, PMEL, TRPM1, TYRP1

Column: msb201350-s8.xlsx-phylogenetic_Profiling_05-Feb-2-Symbol; msb201350-s8.xlsx-phylogenetic_Profiling_05-Feb-2-Symbol_1
Caption: Supplementary Table 7
Genes (50): PACSIN1, ZNF280D, MYCN, RBPJL, KRT6B, ZFHX3, POU6F2, EFNB1, EFNA1, NUDT3, HS2ST1, RBPJ, MIDEAS, TSPOAP1, NUDT10, TFEB, PACSIN3, MRPL44, P2RY14, SCAMP1, MC2R, TMEM185A, NPHP1, ANGPTL3, DVL2, IPCEF1, PLEKHA7, TPM3, NUDT11, TFEC, MAFG, UST, MITF, MAFK, GPR55, TFE3, LPAR3, PAX4, EFNA5, DOCK11, EFNB2, ZNF507, NUDT4, FOXR2, NECTIN3, OR2D3, PTGER4, FBXO32, MAFF, LMO1
